Paper: PMC11386333
Source: Rummagene, which extracts columns of genes from supplementary tables. Genes are given as human symbols even where the study used another organism, and not in the table's order.

Column: JEX2-3-e162.nxml-TABLE_1-Gene
Genes (5): ANXA1, HPRT1, STEAP3, STX7, TFRC

Column: JEX2-3-e162-s001.docx-0-HYPOXIA_Genes_Fig_5F; JEX2-3-e162-s001.docx-0-FTH1_KD_Proteins_Fig_3C
Genes (12): AHNAK, ALDOA, ANXA2, ARF6, COPS5, HSPA8, ITGA2, ITGB4, RAB5B, RAB5C, SCARB2, SLC2A1
